Paper: PMC1904238
Gene lists read by software from the paper's tables and supplementary files (Rummagene). Names were converted to human gene symbols, whatever the organism studied; row order is not kept.

Column: 1476-4598-6-38.nxml--Unnamed_0
Caption: forward and reverse primers used for the real time RT-PCR are listed in Table **3**  Primers for real time RT-PCR analysisTMEPAIYME1L1SYTL2UNC5CTGM2PTGDRDRD3GAPDH
Genes (6): DRD3, PMEPA1, PTGDR, SYTL2, TGM2, YME1L1

Column: 1476-4598-6-38.nxml--Gene
Caption: forward and reverse primers used for the real time RT-PCR are listed in Table **3**  Primers for real time RT-PCR analysisTMEPAIYME1L1SYTL2UNC5CTGM2PTGDRDRD3GAPDH
Genes (8): DRD3, GAPDH, PMEPA1, PTGDR, SYTL2, TGM2, UNC5C, YME1L1
